Paper: PMC11688200
Source: Rummagene, which extracts columns of genes from supplementary tables. Genes are given as human symbols even where the study used another organism, and not in the table's order.

Column: Table1.DOCX-1-TableS2_Positive_correlation_genes_with_ACSL3
Genes (47): SLC4A7, KIF21B, ACACA, CHD1L, SINHCAF, GORASP2, CRIPTO, SERPINB1, STEAP1, MPP7, TMC7, MPZL1, ABCA1, ZDHHC9, LYZ, AGTR1, SHC1, CRIPTO3, ADM2, SREBF1, FNDC3B, HSPD1, ATAD2, ACSL3, S100P, SPRED2, AZIN1, DUSP6, MMD, MID1IP1, PLOD2, ROBO1, SREBF2, PON2, ACVR1, CPD, ETV4, FLVCR1, AGPS, NT5E, TRNP1, EPRS1, ETV5, CCL20, SCD, ACSL4, CCR6

Column: Table1.DOCX-2-TableS3_Negative_correlation_genes_with_ACSL3
Genes (37): CLDN14, SLC25A34, ZNF688, FGGY, TCAP, GTF2IRD2, APBA1, PRODH, TCEA2, GSTM4, SAXO4, MTFR1L, MAD1L1, ARMC5, AMY1A, ACBD4, ECHDC2, FNDC5, MFSD2A, MAPK8IP1, CASTOR1, SLC10A1, HAGH, ETNK2, SPSB3, NT5M, ID2, PEX11G, GPR137, PKIG, FAAH, PCSK4, MACROD1, AMY2B, SORBS2, CYP7A1, ZNF771

Column: Table1.DOCX-3-FITM1
Genes (6): HAAO, CYP8B1, CSRP1, PXMP2, PNMT, ZNF653
